Source: Rummagene, which extracts columns of genes from supplementary tables. Genes are given as human symbols even where the study used another organism, and not in the table's order.

Genes (2294): MICU2 KLRG2 H3-7 PNP ARHGEF2 DOCK9 TLE3 KIF13A SCNN1G ST7 RPP40 RSL1D1 HLA-C MSH3 SEC13 SNAP29 ZDHHC8 BMP2K HAL NDUFB4 SUCLA2 KNL1 NUMB STAM YTHDF1 HSP90AB1 MRPL47 GAPDH BCLAF1 AHNAK HDLBP CDK11B SLC1A5 SF3A2 CHCHD3 GNAI2 BCAR1 GTF3C4 SORD FARSA GNL2 CAMSAP2 COIL DDX39B PRKCSH EIF3J CDK5RAP3 NECAP2 MICU1 RAVER2 ARPC5L MRTFB MX1 ARHGEF7 CSTF1 ELOVL5 FLOT2 BMP15 USP54 RDH13 WWOX HYCC1 GPRIN1 RBM33 HNRNPA2B1 LARP1 UNG PTDSS1 ABCB7 RRM2 TARS2 EPB41L2 ABLIM1 EIF3F DDX56 NOG PLCH2 RAB11FIP5 SART3 NGDN TAB2 PYCR3 NOTCH2 G3BP1 SET LIMA1 RBM27 SLC12A2 SF3B4 DHCR24 LRPAP1 FASTKD5 GRSF1 PA2G4 AURKAIP1 ACTG1 SLC25A13 MRPL49 MRPL40 PDLIM7 VRK2 BCKDHA CTNNB1 SUGT1 CDK9 TEX2 PI4KA EARS2 CDC20 MVB12A POLR2C DBT EIF4G1 PLD3 RAPH1 MAPK1IP1L STIM1 AFDN CCT8 SLC25A22 RRAS ATP5MK PSMD1 RAB10 PSAP LGALS3BP PGRMC2 PRPF6 ERLIN2 SRRT MAP2K3 STAU1 EFR3A SNRPA1 ERBB2 GNG12 CNNM4 SEL1L ARSK SLC67A1 RCL1 LSR RPS5 PMPCB SEC61A1 NSDHL AZGP1 VIM DVL1 ERH RPS13 JPH1 SAMHD1 HSPE1 RPA2 PLEK2 ELOA SP3 VCL VAMP2 WASHC4 YY2 DCUN1D1 PPIE UPP1 C2CD2 PAK4 SAP18 ITM2B DDX18 RAB8A MRPL21 RAB1A TBL1XR1 SUPT16H MRPL57 SLC6A15 STMN1 CASP14 FNDC3A ABHD14B IDI1 HCFC1 TMEM209 HERC5 GAPVD1 RAD21 RACGAP1 STX5 ETFA TULP4 LMAN1 REXO4 MAVS ILF3 PSMD13 IARS2 PRKAG1 GTF2A1 ACAT1 OGT S100A8 RPS16 CCDC47 RNPS1 ASCC3 MRPL39 MRPL9 RANBP1 MRPL12 IGF2BP2 PPP1R9B EPS15 POTEJ SKIC8 HSPA8 PREB KDF1 SMU1 RAB5A FOXJ3 POLR2M SQSTM1 SMCR8 HSP90AA1 MFAP1 EIF6 TECR BCAS2 KDM1A ATP5F1C LZTS2 HLA-B RHOC CALD1 TTC7A DDX21 KIAA1671 ZNF143 PCF11 AGRN ATXN2L FUS SMPD4 CAST BOP1 NIPBL P4HA1 NKRF LAD1 SNRPF RPL38 MRPL41 LRBA NUP188 DDR1 PPP6C PSMC3 MDH2 SCO1 CLDND1 SMARCD2 ACOT7 DIMT1 RPL37A ZNF787 NUP133 RPS8 EHD4 NECTIN2 DARS1 PSMC5 NPM3 TXNIP AP3D1 SMAP1 TAGLN2 ATP5PD PRRC2C PSME3 GTF2H2 YAP1 CD44 ZNF207 IFI44L NPEPL1 VCPIP1 MRPS30 HLCS U2AF2 XRCC1 CS SLC39A7 ISG15 COX7A2 UBR4 RPS21 IFIT5 FUBP3 MRPL50 EHBP1L1 EHD1 ALDOA TXNDC9 MYBBP1A MSH2 HEXIM1 PICALM NDUFA8 HEATR1 DCTN2 SULF2 ABCD3 PSPC1 ARL1 PRPF31 THBD SSBP1 DDX46 WASHC5 RPS3 ALMS1 YARS2 RAB3GAP2 SLC9A1 RTN4 RPS2 NSUN2 RPTOR SPTLC1 NBAS SYNJ1 SNX6 SNRPC VTA1 MATR3 CDH1 GOLGA7 RAB14 DNAJB1 ABI1 ZFP91 FARP2 KIF22 DDX51 LAT2 ARHGAP21 TIPRL PTK2 NCBP3 DIABLO CDC23 LAMA5 TUBB4A ARL8B TUBG1 FOSL2 MEPCE ZW10 ZNF579 TKT DNASE2 YME1L1 KTN1 LUC7L3 THOC1 DVL2 MCMBP MAPRE1 MRPL15 SLC35E1 ITGA2 SMARCA5 BAIAP2L1 CSNK2A1 PHLDB1 CTSB UBE2D3 INTS4 EIF3D XRN1 H4C4 HNRNPA0 MRPL38 SNU13 ILF2 CEPT1 GIPC1 NEK9 SMARCA4 ACTN4 RABL6 ACBD5 PSMD12 GOSR2 ELOC MRPS15 DCTN1 NOL8 ERC2 UGT8 CYFIP1 DENND4C ESYT2 GRN FLNB NUP37 SSRP1 CNNM3 GTF3C1 NCK1 HYOU1 YTHDF3 SACK1B SMARCC2 RAI1 RPS25 STEAP3 WDR82 SRC PNPLA6 KDELR2 GOT1 ELOB MRTO4 EGFR DDX20 RHOA TFPI2 CAMK2G CHID1 LGALS8 DST YWHAB RAP2B SNX2 MTHFD1L THSD1 PRKAA1 GPATCH4 MGST3 ITPR3 RPL18 CNN2 NDUFV2 PIP RPL39 WDR11 PKP2 SLITRK4 GDF15 GTF2F2 KANK1 PIP4K2A EIF4H LIMS1 NF1 LYAR NUP153 ARF6 SRPRB FTSJ3 GOLGA2 CDC42 MRPL22 HDAC2 NAT10 EPCAM PAICS TMEM131 IARS1 CAP1 CAMK2D STOML2 MRPL34 MRPL45 BUB3 DDX10 MAOA TFAM RRP7A ZC3HC1 AP2S1 RRAS2 AKAP12 GLYR1 FAU TGM3 RPS6 ALDH2 GOLGA3 PPP2R1A MRPS9 POLR1H SND1 SH3PXD2B NEB DYRK1A NUMA1 TFG NUP98 MYO18A ZBTB43 WBP11 PDIA3 RRBP1 SPATA2 RASA3 PANX1 EMC7 EIF3K TNIP1 NDRG1 NHP2 VANGL1 ANKRD50 RIOX1 SAFB2 SETD7 COX5A PIK3R4 NPM1 HBE1 SNRNP40 HADHA ANKRD17 SRSF9 POLDIP3 AP2M1 RCC1 RRP12 PLP2 CBX5 METTL8 TUBAL3 COPG2 KHSRP DPP9 THBS1 PCCA RPS20 CTNNA2 ATP5PB NDUFV1 MRPL53 NDUFS2 HNRNPH2 PPP1R10 NDUFB9 RPS23 PWP1 RASAL2 KPNA6 YWHAQ MAP1B SLC4A7 SNRNP70 ACTC1 AFG3L2 PRKDC KRI1 EHBP1 HMGA1 RPS7 MRPL32 RPL13 MPDU1 CTPS1 POLR1E CHTOP AHNAK2 MCAT RABL3 SART1 HNRNPK ME2 GLS LYPLA2 CCT5 VMA21 PLEKHA5 SENP3 SERBP1 MCM6 SOAT1 GMPS HIC2 HNRNPUL2 SLC25A12 RPL21 MAP2K1 CEP89 SELENOI COASY MYO6 PLIN3 PRPF40A RPL35A MRPL46 CEBPZ CCAR1 RPS14 SH3BP4 NAMPT RAB38 EPN2 LGALS1 TUBA1C TUBB2B SNRPD3 EXOSC3 LYRM7 ABT1 PNISR TRIOBP RPL28 THOC6 ARPIN IDH3G PCK2 RASSF8 SF3B1 SIPA1L3 FXR2 NOA1 NUP88 NUSAP1 RUFY1 FHL2 OASL ACTBL2 EIF5B PARD3 SF3A3 YLPM1 GNAI1 POLR2A ARID1B WDR12 S100A14 U2SURP ARCN1 ATP6AP1 ZDHHC5 PSMD7 YPEL5 PARVA H3C10 SAR1A BRD4 PUM3 CD59 XPR1 LIN7C CARS2 TLCD1 EIF4A3 SNRPD1 BUD13 SEC61B SVIL SEC24B PPFIA1 RPL17 JUNB NOM1 CBR1 SPTAN1 MCC DDRGK1 PSMD3 SDF2 PALS1 H2AC20 NFKB1 NFS1 PSMC1 MYO1C EZR TUBB4B DSC3 LCN1 BCAS3 EIF4B SDCBP DHX29 GEMIN5 RAPGEF6 LAS1L OCIAD2 HSPH1 PFDN2 AIMP2 CCNK LBR GNB1 RPA1 GNA13 CNOT3 RPS19BP1 BSG PFKM ARPC2 PC MCM7 NCBP2 GSTK1 SENP1 STBD1 PML LAMC1 EXOSC7 MIS18A IMMT MTG1 ARHGDIA TRIM28 EMC10 UXT HSPA1A NUCB2 NUP35 IGF2BP3 PEX14 SURF6 RPS12 CLPP PAG1 NDUFA10 CPNE3 EBP C1orf35 COX5B YWHAE PLVAP SLC39A6 SCRIB DHX37 EFHD2 RBM25 USO1 NBN ACOT9 CAPZA3 SPTBN5 ACSF3 MAPKAP1 ANXA7 LAMP1 POLDIP2 XIAP PHLDB2 CCDC137 RPRD1B LSM12 STXBP3 NOP53 VAPB GOLGB1 NONO SLK SRP14 PDK3 ATP5F1A NME2 RPL3 PBXIP1 SPIN1 METAP1D ATXN2 S100A6 PLOD1 YWHAG APPL2 RPL12 SPAG9 MCM5 ENO1 MFGE8 PRAG1 MRPL3 DUT SDHB MRPL43 DNAJC10 CCT7 TCOF1 NDUFAF2 POLR1C SP1 DMD WARS2 SMC3 CASKIN2 VDAC2 TRPC5 PPP4C ZYX TPM3 AAK1 SMARCB1 SNRPB2 SRSF7 GRPEL2 CAPZA1 HSD17B8 HSPA9 DSC1 IMPDH2 RPL34 RBM28 MYO1D WDR5 ASS1 ACOT8 CCT3 TMED9 HK2 ACTR1A SHC1 NIPSNAP2 NAP1L4 ACSL4 RNF169 DDX60 TARS1 MTIF2 H1-2 CCDC85C STIM2 ERP44 NDUFA9 MACROH2A1 NIFK CLIC1 RAN SH3KBP1 RPS6KA1 SLC25A3 IFI35 CNNM2 ARPC1B RBBP7 ALDH1A1 DBN1 TGFBI VPS28 HM13 DDX50 TMPO RAB11FIP1 DCBLD2 RHEB DAZAP1 RDX PSMC6 SERPINE1 ETFB TRIM29 SRSF3 NDUFS7 HNRNPD RPL5 MRPL1 MYH10 TEX10 NOC3L NUP214 NIBAN1 PSMD2 EIF2S2 PRPF38A MTA2 MCRIP1 SUPV3L1 MTAP EMC3 LUC7L2 S100A7 CTIF MMAB SLC25A6 TRAP1 EMD MCCC2 GRAMD1C TBL2 PRKAR1A PACSIN3 PTK7 EXOSC1 DYNC1H1 OSGEPL1 BASP1 MCM3 RALGAPA1 DCAF13 PPA1 PCMT1 MOB2 PRPF4 FOSL1 AHCY HOMER3 ARHGEF16 ZC3H14 RAB13 GLUD1 PPP1R13L CCNT2 SIN3A TJP1 NOL7 PLOD3 TUBB PHLDB3 MAP7 RHOT2 SMC5 TCP1 RPS15 RIOX2 RBM22 PTPN2 MRPL23 DYNLL1 LSM8 ADIRF PRKACA ANXA11 EIF3L PTPN12 PFDN6 LRRC59 CAPZB RPS3A MRPS35 PDE11A GCC2 GSTO1 EMC1 USH2A RRP36 NDUFS8 NANS MRE11 MRPL24 WDR1 SF3B2 CSDE1 RCN1 CDA SLC16A1 NOTCH1 RRP1 RTCB H2AX CDC42BPA FGD6 EIF2AK3 GIGYF2 CENPV GAR1 SRP68 RALB NUDCD1 CDC5L PSMD14 DDX3X CKAP4 MAIP1 SLC33A1 MAGT1 GOLGA5 SURF4 UBE2M GTF3C3 PXN CPNE1 PYCR2 MRPS5 SEC22B SUCLG1 GAB1 XPOT PRMT5 PRPF3 PAFAH1B1 MACO1 CDK5RAP1 SLC7A5 RALGAPB CNBP PSMB6 PBRM1 PTPN13 ACACB HOMER1 LLGL1 MRPL54 GPI NHSL1 LSG1 PSMB3 ERLIN1 PPFIBP1 ISCU EEF1G PI3 MCM4 ORC5 LASP1 UBR5 SCFD1 ANKS1A HSPD1 ANXA2 PPL IPO9 FLNA HNRNPL HMGA2 DDB1 FAT2 PFN1 SPCS2 VAMP7 ERBIN KPNA1 MRPS18C EEF2 NDUFA5 CPSF6 MRPL44 NOC4L FXR1 PSMA7 FAM76B PSMD11 RPS19 DNTTIP2 VASP MIA2 MRPS16 ASPH PIGK KRR1 MSN HSD17B12 CNP PRKAR2A NUDC ATL3 PRMT1 CAND1 IDH2 PNN FAM91A1 DDX47 PTBP1 VPS45 EIF3G CPSF2 RPL8 PLRG1 HNRNPA3 SMC1A EPB41 KPNA4 VARS1 CTTN MRPL58 ECI2 WAC HNRNPH1 SFXN1 USP7 RBM26 NUP58 RRP8 BABAM2 RUVBL1 AP2A1 CTSZ NUP62 SNRNP200 ECHS1 TRAPPC3 FH CDKAL1 SAFB OAT FHL1 FAM47B MRPL48 MRPS14 DNAJC9 CCDC88C ALDH18A1 TTC7B TP53BP1 TMEM33 EIF4E2 UBAC2 PHAX MRPL16 PKN2 AHCTF1 RPL32 TJP2 MT2A DARS2 PPAN NUP160 EPB41L4B TRAPPC10 EIF4A1 SNAP23 RBBP4 UBLCP1 SHROOM3 RBM19 STRAP LIG3 PHGDH RAC2 ITGA6 HK1 CRYBG1 RPSA IDH3B YWHAZ EPRS1 RPLP2 BAZ1B NUP54 SMARCAL1 EIF5 UBE2G2 RPL19 SERPINH1 SLC20A1 SYNCRIP PLOD2 EIF5A AIMP1 MECP2 CALML5 UBE2N ZNF385A SNTA1 CYLD PRDX5 WDR76 EIF2S3 OPA1 RCN2 ABCF1 SLC25A10 NF2 COBLL1 SMC4 CSTF3 ARG1 ZNF281 LYPLAL1 HDAC1 SEC23B PURB PPP1CB NDUFS1 TFRC GNB2 PON2 CAPZA2 ASB18 HNRNPC DECR1 PDZD11 MRPS23 DDX31 COL17A1 UBAP2L CLMN RICTOR FLII ATP2A2 RPL10 SEH1L UQCRC2 CNOT12 HNRNPR CCT2 RUVBL2 EMC8 PDAP1 SRPRA EEF1B2 MRPS2 COTL1 SLC75A1 XRCC5 SPOUT1 PKM PDZD8 ECH1 PABPC4 FBXO11 COPA STIP1 USP39 MISP VBP1 ACACA RBBP5 CARMIL1 NUFIP2 PPP2R2A ZBTB14 GSDME SMNDC1 CTNNAL1 APC EPB41L1 RPS27L MCU DRG2 EPS8L2 SAP30BP DDX5 TMX1 OSBPL11 PFDN4 PLEKHA1 PMPCA UCHL1 EXOSC10 ERCC6 TUBA4A TRMT1L CAPRIN1 SNRPB EBNA1BP2 RRP1B STT3B LGALS7B BLVRA TLN1 OSTC SELENOF NOP16 POLR2H STK39 VDAC3 PUS1 GLRX3 ATAD3B ITGA3 PFKP TSG101 UQCRFS1 HNRNPUL1 YTHDC2 LRRC1 ARFGAP2 RAB29 MAGOH ARL13B ABCE1 SEC23IP LARS1 EIF2D EVPL KPNA3 FAM120A ATP1A2 AGPS ACO2 HADHB PPIL4 MTDH RPF2 IQGAP1 CHMP4B AKAP8 TJAP1 GOT2 CALM1 C7 KARS1 ZNF341 CANX COPE PITPNM1 HAGH RPL24 TFCP2 CHD4 TUBB6 TRMT5 SLC30A1 MEAF6 YY1 TMED10 MARCKS MACF1 SHTN1 THRAP3 ASAP1 RAB5C MCCC1 HNRNPH3 RPL7L1 BLMH FCHO2 CDSN FARSB ITSN2 CBR3 MTHFD1 CBX4 RFC1 TM9SF3 FAF2 YWHAH SRSF1 PECR LSM3 PES1 SARS2 NUP93 TRPM7 HAX1 MRPL11 AHCYL1 MCM2 FARP1 TPI1 PDIA4 KGD4 DOP1B AP2B1 LDHA ALG5 RPL35 BANF1 RTN3 RPS15A CYB5B CSMD3 NCKAP1 KIF23 RRS1 DYNLRB1 TMOD3 CALR SRRM2 MRPS27 COPB1 RPL14 RNGTT RACK1 RPS24 WDR33 AGFG1 DCD HSP90B1 NUP155 DNM1L SF3B3 MRPS25 SPTBN1 DNTTIP1 HELZ2 STOM ELAC2 RPS26 KIF16B ZFR ADAR CDS2 MFN1 RPL23A ARHGAP32 TRIP12 SLC25A4 H2AZ1 GPNMB NASP S100A16 CMPK1 PTBP3 RTKN H1-4 S100A11 ST14 PRADC1 WDR26 TBC1D2 MED1 AKAP1 NUP43 PTPN11 MPRIP CNOT9 APBB2 HSPA5 MRPL2 DNAJA1 PGAM1 PPIB ASNS TRAPPC2 DCP1B PSMC2 IRF3 CORO1B MFN2 UQCRH LMNB1 DHTKD1 RPL10A MET THOC2 RPS17 JPT2 FRG1 DAP3 DOCK6 RBMX DLG1 SRSF6 CSNK1A1 NUCLEOLIN APMAP NOL9 MINK1 RPS9 FBL CCNC HSPA2 RPS18 FASN KIF11 KLC1 RAB7A XRCC6 SSR1 ADRM1 UBXN4 MAPK1 STAM2 SEC16A RPS27 SLIRP VAMP8 RAB6A PGAM5 COPB2 HNRNPAB SH3GL1 TAB1 SLC6A8 CORO1C TACO1 DHCR7 IGF2R SLC30A7 S100A10 INF2 ROBO2 ACTN1 LAMTOR3 EXOSC5 RAB3GAP1 TPD52L2 CRIP2 MRPL13 KIRREL1 MRPS28 SMARCC1 RSPRY1 SRP72 H1-0 RBM8A ELP1 TRA2B DLST NPLOC4 EIF2AK2 PRKCI SNRPD2 TUFM DVL3 MRPS26 SPRR1B H1-1 KMT2A CPSF1 NKIRAS2 TOR1AIP1 TWF1 CCDC88A BAIAP2 RAI14 BLM FLOT1 NIBAN2 PCCB NAA10 LARP7 MRPL37 G3BP2 RFLNB WTAP NCBP1 TIMM44 DIS3 RMDN3 TOR1AIP2 TSC22D1 SDAD1 MT-CO2 KIF2A RNF40 ACTL6A ERAP1 UTP15 USP34 CD109 ATP6V1F SEC24A S100A2 FKBP4 CRYBG3 GIT1 RBM14 PPP6R3 TAF6 EHD2 KIFAP3 UFL1 PLEKHG3 CLCC1 SF3B6 PARP4 TP53BP2 AIFM1 DHX30 NHSL3 METTL17 UFSP2 KPNB1 ANKHD1 CRK ATP2B1 UNC5B CHP1 CCNT1 ZNF512 POLR2E RPL27 LYN NHERF1 NFXL1 GART RPP30 TUBB1 EIF3E KIF5B SLC3A2 DEK NXT1 AK2 UBAP2 PIGT H2AC4 DDX39A WDR48 ROCK1 RNMT GANAB RPL27A EIF4G2 NSA2 CLPB XPC CTNND1 HP1BP3 DSP CCT6A PHF3 MIA3 NMI EIF3B MESD SCYL2 RCC2 DDX19A LTN1 ZC3HAV1 MRPS12 BDH1 NIPSNAP3A SIPA1L1 OSBPL9 GGCT CMTR1 SRGAP2 SFXN3 WASF2 USP15 SSR4 RAB12 SMC2 KIF14 GTF2I LMNA ZNF326 PATJ ZNF316 ACTR3 DHRS7B UTP14A RRM2B DDX27 TSR1 RPL31 KPNA2 HSD17B4 LRPPRC UACA RBM39 FOXK1 COLGALT1 MEAK7 SRP9 RINT1 DLAT ERC1 TUBB3 EXOSC6 PCBP2 CAV1 TACC1 CREBRF TMCO1 ERAL1 TANC2 ARPC4 NSFL1C NUBP2 KBTBD3 NIPSNAP1 RBM34 DRG1 PABPN1 FRS2 HSD17B10 NHS PTPRF VAPA DIAPH1 EEFSEC KIDINS220 PLEC EMC4 DSG2 CYC1 PFDN5 ACLY DSG3 CSRP1 SCFD2 LSM14B TNS4 PRSS3 ARF4 PDHX WDR77 EPB41L5 OTUD4 ATG2B SARNP UNC45A NOL10 RPN2 LAMTOR1 TSN NIP7 DDOST DDX41 GALNT3 CNOT1 USP10 PRDX6 STT3A RAP2A DERL1 PRPF19 MVP SCAF11 SPATS2L LAMB3 IGF1R NHERF2 RHOG ATP5F1B TPX2 CCDC86 CTCF APOBEC3C NOP2 PPIH SLC16A3 RASSF7 XRN2 EIF4E PLEKHN1 CNN3 ADD1 MRPL10 RPN1 TOP1 ATP1B3 PHB1 POF1B ACTR10 EIF2S1 IRAK2 FAT1 TAOK3 ARFGAP1 MARK2 NDFIP1 RPL7A PFDN1 WDR44 RAB1B TPR VCP NUP50 POLRMT USP6NL PSMB2 PCBP1 UFD1 PLXNA1 ZCCHC8 CUL5 LEMD3 IK DDX17 TXNL1 SMAD5 RALBP1 ABRAXAS2 COXFA4 SLC25A5 NEMP1 UPF1 IL6ST SMARCE1 NUP85 TYSND1 MIF BRIX1 LRRC7 GRPEL1 EEA1 RPL6 NACA DBNL DAB2IP CCDC50 SNRPE NUMBL SF3A1 AHSA1 STAT3 S100A9 GRWD1 FAM187A PPP1CA YES1 TRIP11 DLD NDEL1 ATP5PO PHF5A OSBPL8 C1orf116 RAB32 RPL26L1 RPL13A NOP58 JPT1 CELSR3 HLA-A LLPH SRSF5 AKAP8L STON2 ANK3 NOLC1 RANBP9 CSTF2 REPS1 MYO1B PABPC1 EEF1D FKBP10 GADD45GIP1 RPLP0 EXOSC2 RAB6C LMTK2 H1-10 GOPC DSG1 CLPX MRPL17 SLC2A1 SACK1H STK38 PKP1 RANGAP1 RAVER1 DNAJB11 MYH9 SF1 PTMA CSNK1G1 RPS11 RPL29 DAAM1 RPL26 ADNP POP1 ACTB MS4A10 AKAP13 PELP1 ANXA1 PRDX3 SLC39A10 SEL1L2 CPT1A OGDH KEAP1 EFTUD2 SLC38A2 EPS15L1 LARS2 FKBP2 ITCH ARF3 CCT4 PSMC4 LDHB DHX9 FYTTD1 CAVIN1 KPRP OTUB1 MRPL27 RPA3 RANBP2 PHF6 SBSN LANCL1 EPHA2 H6PD PHACTR4 CHD3 ADAM9 PTGES3 CNST DNAJA2 NFYA ITGB1 PRDX4 RAB3D DSTN PSMA2 ANAPC4 LPP LRCH1 CLGN MBD2 DDX24 ACSL3 PKP4 DPY30 MRPL4 DTNB GORASP2 HGS MRPS22 CISD2 H2BC11 EFNB1 CD40 MYOF ZNF638 RAB9A C1QBP PTPN1 PDCD11 HACL2 HSBP1 EXOSC9 NMNAT1 SFPQ HMOX2 COX4I1 CCAR2 TBC1D8 OCLN CPSF7 DDX54 DSC2 SNX1 SLC25A11 ATP5F1D ZC3H15 ALDH4A1 POLR2B TUBA1A YKT6 CSE1L PAK1IP1 CTSC GPRC5A PALM2AKAP2 RAB25 SHMT2 RPL30 MRPL19 RPL18A HSPB1 ACAA1 ACTR2 EWSR1 PHB2 PCNA TOR4A LDLR CSNK2B SKP1 SACK1G PKP3 GNAS CFL1 GOSR1 HSDL2 NOL6 DNAJB12 ACBD3 NUBPL MRPL28 RPS4X PDE8A UTP3 MGST1 CEBPB TMSB10 NSRP1 WASHC2A RARS1 TRIP6 SQOR DDX42 MAP7D1 SPECC1 PDHA1 UTRN SDC1 ARPC3 PAK2 TOMM22 TBPL1 NUDT21 H1-5 GTPBP4 SFN MALSU1 GRAMD1A RPL7 CBX3 RAB21 MRPS10 ODR4 JUP CASK RPL36A SLTM EMC2 RBFOX2 DHX15 U2AF1 NUP107 UBA1 YBX3 APRT PIK3CG MYL6 PDLIM4 ELOVL1 PPP1R18 KLF3 RRAGD CTBP2 HNRNPU TRMT10C EIF3I MYL12B TPM1 DDX52 RPL4 NOP56 ANKLE2 ELAVL1 RPL36 STAT1 DPF2 PSMD5 SYT7 GFPT1 ETF1 ERP29 SUB1 PIP4K2C MIDEAS AP3S1 UGGT1 MRPL51 CTNNA1 SSR3 SNRPA DHX36 RAB11A RPP38 ADD3 MPZL1 IVD ALDH1A3 CNPY2 HNRNPA1 RPS28 PARP1 ERO1A VPS37B EIF3A RPL22 TSLIG3A RPRD1A ITPR2 PSMD6 DDX55 STAT2 ITPRID2 VDAC1 LRRFIP1 ABCF2 LUZP1 MARK3 LSM2 RBM17 GNAI3 MPP7 SEC23A ESYT1 NCAPH DDX6 TNS3 LAMA3 MRPS7 SRCAP KHDRBS1 NUDT5 USP17L3 CDCA3 RPLP1 EDF1 CAD POM121C MRPS21 WRN CKAP5 WDR20 CHERP SSB RPL11 STK3 MTREX MAP4 FHL3 DAD1 DKC1 PRDX2 MRPS18B EXOSC4 FMNL3 ADCY9 ITSN1 NDUFS3 BAG3 CLTC SWAP70 SERPINB5 H2BC12 SDHA BMS1 DDX23 STX8 KANK2 EPPK1 VPS35 KPLCE BAG2 AP3M1 OGA UQCRC1 STC2 DLG5 ZC3H18 TOMM40 DNAJC13 DCAF7 CDCP1 AP3B1 BCCIP NUP205 ZFYVE9 VEZT FIP1L1 PYGB CAPN2 RRP15 EIF3CL TRAPPC9 MKI67 SNTB2 NUCB1 H1-3 CCDC59 PTCD3 SPRR2E ATP1A1 WLS CABIN1 CLP1 PRRC1 TRIM25 MRPS34 AUP1 HNRNPLL CDC73 TIMM50 PDIA6 TOPORS PPA2 SEC24C CKMT1B SNX8 OSBPL3 WARS1 CAPG CEP85 MRPS17 BRK1 DNAJC11 HBS1L LONP1 TGM1 CPSF3 HMGCS1 PSMA6 CKB DNAJA3 HSPA4 CHD8 MRPL14 ATP2B4 ANKRD22 TIMM13 RAD50 COG1 RAB18 KLB PRKAB1 TCERG1 HNRNPDL NAP1L1 TXNDC5 MRPS11 STK25 ALYREF DPM1 VARS2 MOV10 EEF1E1 SCD ARF5 RRP9 MYO1E FKBP5 P4HB SLC25A1 YBX1 RAB34 PRPF8 CLINT1 TNFRSF8 NCOR2 FAM135A PYCR1 MRPL35 CD2AP SRSF10 PPP1R15B MRPS31 GNL3 PPP1CC PURA CLNS1A MTA1 TARDBP PEAK1 MT-ATP6 HACD3 PDLIM1 MARVELD2 SNW1 RPL15 EIF3M MRPL20 AHDC1 CDH3 PDLIM5 HPSE FABP5 RBM15 DDX1 EEF1A1 GALNT2 RPS10 SEC63 IRS2 PUF60 LENG1 GIMAP8 PPP2CB RPL23 HNRNPM HIGD1A ITGB4 TYW1 EMG1 RAB2A CDC27 TPM4 RALY CHAMP1 HNRNPF LAMC2 TRAPPC4 TRA2A FN1 EXOC3 KIAA1217 PFKL AAR2 ABCC1 EIF2A PHYH PSMD4 RAE1 ESRP1 PIGU MUS81 KIF1C ECI1 ALDH3A2 MRPS6 STX18 MAP4K4 NXF1 STRBP RAB5B TANC1 CALU BRCC3
Column: media-2.xlsx-Fig_S4_E-F_SAINT_analysis-Mapped_Gene_Symbol

Genes (167): CDH1 ALDOA TUBA1A STON2 PALM2AKAP2 PLEC RPN2 CCT2 PPL AHCY CCT6A RANBP2 VAPA SCRIB RRBP1 HSPA5 FLNB EPB41L2 PCCA HSPA8 PPFIBP1 KRT10 ADD1 CASK RACK1 LIMA1 ATP5PO PHGDH TLN1 PGAM5 COL17A1 RUVBL1 ACACA TUFM DLST HNRNPA3 MSN DTNB AHNAK2 HSPA1B HMGB1 PGK1 TPM3 PC CCT3 ACSL3 SET SFN CCT5 GSTP1 PRDX6 RAB10 KRT6A ACTC1 NUP88 EPHA2 ATP2B4 PTPN1 KRT5 CTNNB1 UTRN ITGB4 LMNA EPB41 AFDN ACTB CCT7 CRK EPB41L1 TPM4 GRPEL1 CCT4 TCP1 ACACB DLG5 CTTN PGRMC2 CKAP4 DHX9 DLAT NME2 RUVBL2 EEF2 VAPB TPR PA2G4 SNTB2 NUMB ACTBL2 HNRNPH3 CTNND1 TOR1AIP1 ERBIN DLG1 LAD1 MCCC2 PGAM1 RPA3 JUP PCNA RPS12 MRTFB GNB2 CLTC RPS2 KRT2 S100A14 NUP153 MPRIP YWHAG RPS18 CFL1 CTNNA1 XRCC6 PFN1 DDX39B ZDHHC5 H1-1 NUP214 ITGA6 EGFR ESYT1 HSPA9 PPIA EPS15L1 ATXN2L KRT1 KRT7 KIAA1217 MARCKS KRT9 PPP1CA PEAK1 CDH3 LIN7C KRT14 PKP1 GNB1 HSPE1 RPS4X PCCB TMPO SNAP23 HSPD1 FLNA MCCC1 ATP5F1B ERC1 UNC5B DBT KANK2 S100A8 HNRNPF RPL10A MDH2 PLOD1 UBC YTHDF3 USP6NL DBN1 PCK2 LBR CORO1B FSCN1 ACTN1 P4HB RAI14
Column: media-2.xlsx-Fig_S5_A_MiST_analysis_of_RWPE1-protein

Genes (167): ATXN2L ITGA6 PRDX6 XRCC6 KRT19 MYL6 PCCB S100A8 SEPTIN9 SEPTIN2 PLOD2 VAPA AHNAK CKAP4 FLNA PEX14 ATP5F1A GNB1 NUP153 RAB8A KRT18 FLNB VCL CLCC1 RUVBL2 EEF1G MAP4 ACSL3 TUBA1B PC STIM1 NUP88 DLST RPSA ACTB ANK3 HNRNPF EMD RPS15A CRK THBS1 SLC25A3 CALM1 CCT3 PHLDB2 AFDN MBOAT7 DLG1 PRDX1 YWHAQ TJP1 NONO SCFD1 HSPE1 KRT10 CAPZA1 PDAP1 MTDH MCCC2 RACK1 STBD1 HSPA8 PCBP2 CNOT12 SMPD4 XRCC5 RRBP1 RPL18 HSPA1B KPNB1 PGRMC2 MYH9 KRT2 KRT6A ABCD3 HSPD1 TMPO TACC1 RANBP2 VCP PDIA4 EGFR EPS15L1 S100A7 LAD1 SNTB1 STX5 STAT1 TUBA1A KRT9 KTN1 HSPA5 NUMB JUP DLAT PTPN1 PCMT1 RPS6 ESYT1 SCRIB UTRN HSPA9 PRDX4 TNS3 TUBB PGAM5 LBR PPP1CA CDKAL1 TEX2 MIA2 MPRIP RPS10 DLG5 NUP214 TFRC YWHAE ZDHHC5 ITGB4 PLOD3 UBC ARF3 RUVBL1 ERC1 SEC13 HNRNPH3 RAB14 NUP50 CALML5 ACACA GANAB MCCC1 PLEC RPS2 RPA1 SNTB2 RAI14 KRT8 LEMD3 SND1 ACBD3 TJP2 ACTC1 MRE11 SEPTIN11 PLOD1 CCT2 C1QBP RPS26 MYO1B PCCA KRT1 CTTN EPB41L2 HNRNPU TPR KRT7 TOR1AIP1 EMC1 EEF1A1 DECR1 EIF4G1 DTNB AHNAK2 VAPB PGRMC1 RPL13
Column: media-2.xlsx-Fig_S5_C_MiST_analysis_of_PC3-protein

Paper: PMC13684474 (part 2 of 2)
